Gene lists read by software from the paper's tables and supplementary files (Rummagene). Names were converted to human gene symbols, whatever the organism studied; row order is not kept.

Genes (23): AXIN1, CTNNBIP1, BTRC, JUP, BCL9L, DVL2, GSK3B, DVL3, CTNNA1, CREBBP, CTNND1, EP300, FBXW11, AXIN2, CDH2, TCF7L2, GSK3A, LEF1, SMARCA4, DVL1, CSNK1A1, TCF7, TCF7L1
Column: v1.xml-Table_1-Unnamed_0

Paper: PMC13534447
